Paper: PMC8388875
Source: Rummagene, which extracts columns of genes from supplementary tables. Genes are given as human symbols even where the study used another organism, and not in the table's order.

Column: antioxidants-10-01234.nxml--Abbreviation
Caption: with air pollution-associated risk for CVD, including inflammation, endothelial dysfunction, and increased coagulability [7] (**Table 2**)  List of the molecules cited in the text as involved in the association between exposure to air pollutants and the risk of type 2 diabetes and their main biological actionsTNFαIL-6IL-1MCP-1NF-κBCOX-2Akt/PKBNO-VWFTFPAI-1
Genes (7): IL6 VWF SERPINE1 TF CCL2 IL1B PTGS2
